Gene lists read by software from the paper's tables and supplementary files (Rummagene). Names were converted to human gene symbols, whatever the organism studied; row order is not kept.

Genes (787): PSMD4, ZNF304, PSMD5, IRF1, ARRB2, FSTL4, ERCC6, DYNLL2, AR, CDKN1A, RPS3, NCK1, TIMM50, GNAI2, IGF1R, ERN1, TXNDC12, YWHAZ, BLOC1S2, PIK3R3, TERT, CASP3, MUC1, GABARAP, NMT1, VNN1, ARHGAP10, PML, TICAM1, CLSPN, AIFM1, ANLN, PSMA2, TMC8, PSMB2, HGF, CSNK2A2, MAP2K5, E2F1, PHIP, RIPK1, BOK, PSMB9, BIRC5, BCLAF1, SMAD3, DAP, ERBB3, TNF, PRKACG, RTL10, PRKAR1B, SCN2A, TP53BP2, P4HB, BNIP3, ZC3HC1, PLAGL2, MAPK7, RNF186, CHEK2, EYA3, PIDD1, PSMC4, TRAF2, SFN, NFE2L2, TRIM39, TCF7L2, H1-1, FASLG, ENDOD1, SFRP1, IRF5, HIPK2, PSMD7, THBS1, CRH, SLC25A5, CAPN1, LCK, TNFAIP3, SPTAN1, UBE4B, MAP2K4, PLSCR3, H1-3, PTTG1IP, DELE1, YAP1, SNAI1, OPA1, STRADB, BIK, SIK1, SDF4, HAP1, CASP7, DEPTOR, BCL2L14, ACIN1, ITGA6, CYP1B1, ASAH2, TNFRSF10B, DAP3, MSH6, SERINC3, CUL4A, BNIP3L, ZDHHC3, FGG, PRKDC, ERO1A, KDM1A, IRF7, CEBPB, IFNG, FURIN, INS, DDX47, EMP1, DBNL, RET, IKBKE, PTGIS, NTRK3, MAPK1, PMP22, BTK, BCL2L12, GGCT, NR4A2, NTRK2, H2BC9, PDK4, AVEN, HNRNPK, IFNB1, ZNF385A, AGTR2, UBB, RPS7, MIF, SKIL, TMBIM6, TLE1, SRC, OMA1, ENO1, RB1CC1, PTRH2, FEM1B, TNFSF10, APC, HINT1, SORT1, SIVA1, SFRP2, TMEM109, LY96, IL1R1, RNF34, UBA52, CRIP1, SNW1, ATP5IF1, NOX1, CASP2, ERP29, AGT, SIRT1, KPNB1, RIPK3, KRT18, SERPINE1, FGFR3, BMX, TPD52L1, KRT8, EYA2, PRKAR2A, INHBB, GDNF, CASP4, ATF3, TJP1, GSK3A, RPS27L, PLEKHF1, IFI27L1, ITPRIP, JUN, ANXA6, PRKN, CUL5, BRMS1, CUL3, BMP4, HMGB1, DNAJC10, MNT, CEACAM5, MYD88, BMPR1B, NANOS3, MAP3K5, ATF4, BBC3, NFKBIE, STK11, HYAL2, MUL1, RPS27A, MPV17L, FZD9, STK25, ACAA2, CASP9, PLEC, PRKACA, TNFRSF21, TJP2, DCC, LMNA, APPL1, CD38, DFFB, ACKR3, TP73, PHLDA3, CRADD, MLH1, FGA, CRYBA1, FASTK, NFATC4, BDKRB2, AKT2, ERN2, PELI3, FIS1, ELL3, CASP6, DDIT3, FNTA, EIF2AK3, NOS3, HIC1, ANO6, PSMD1, H1-2, FAM162A, ZNF205, MAPK3, HIPK1, DAPK1, STK24, DDIT4, FGB, SHISA5, CD70, PTK2, DFFA, SP100, MAGEA3, ARHGEF2, PF4, PRKX, PRKRA, TAF9, CAAP1, TNFRSF1A, PSMA3, CASP5, IL33, IL3, USP47, PSEN1, PARP2, CYLD, DSG2, MAPK10, TOPORS, NDUFA13, XIAP, CSF2, HSPB1, ATP2A1, UMOD, NME5, DDIAS, PSMD13, SELENOK, HSPA1A, DDX3X, BIRC2, TPM1, HRAS, BRCA1, PDK2, NONO, CFLAR, FAIM, HIF1A, PPIF, TRIB3, PRF1, PSMC2, ICAM1, JAK2, HDAC1, ACVR1, CHUK, BMF, MAPK8IP1, BRSK2, TMEM161A, MAP3K14, BIRC3, PSMD6, DDX5, LTBR, GNAI3, MYC, SATB1, IKBKG, PSMA1, TAF9B, SHH, PSMB7, SELENOS, GCLM, UBC, ITGB1, ANKRD13C, AKT3, MTOR, UNC5B, ATM, MADD, H1-5, YWHAQ, CDH1, BAD, PPP3CC, FNIP2, CCAR2, JMY, YWHAB, EDA2R, IL4, FAM220A, NKX3-1, TNFRSF10D, ING5, TLR3, IL7, ITPR1, RNF183, CDKN2A, STK26, RPS6KB1, CUL2, RHOT2, H1-4, HSPA1B, PEA15, P2RX7, PIH1D1, FAS, NBN, TMBIM1, LMNB1, IL1B, CD14, TFDP1, AATF, BAG6, IRAK2, NFKBIA, IRF2, NCK2, EPHA2, PSME4, PSMA8, FGF10, BCL2L10, EMP2, ING2, PSME1, RPL26, CCK, MKNK2, PAK2, TRADD, PTPRC, TFDP2, HYOU1, SCAF11, PIAS4, RAF1, GSK3B, BCL2A1, GAS2, NOG, HERPUD1, PRKCD, PRDX2, ATP2A3, CREB3, PSMC1, PPARD, NACC2, TSC2, RFFL, TRIM32, STAT3, VDAC2, RNF41, PERP, RELA, PSMA6, PTPN1, NOC2L, BIRC6, MSX1, DAPK2, STYXL1, PINK1, XBP1, DYRK2, IRAK1, PIK3CA, TPT1, RTKN2, DAPL1, NLE1, PCSK6, TNFRSF1B, COA8, GFRAL, FHOD1, GRINA, PANX1, IRF3, MAP3K7, CASP1, BAK1, TMEM102, TMEM14A, DTX3L, FGFR1, IVNS1ABP, KPNA1, RHOT1, CHP1, LPAR1, MAEL, PSMB1, LRRK2, TIMP3, CASP8, SRPX, CDIP1, SYVN1, CD74, VIM, CARD8, ADORA1, IL1A, APAF1, BAG3, EP300, NFKB1, UACA, BCL2L2, DNM1L, SCRT2, PSME2, FADD, TICAM2, NGFR, SENP1, CEACAM6, IRAK4, IRGM, PSMA4, CX3CR1, PIK3CB, CDKN2D, PSMD10, CYCS, TGFBR1, GATA1, IL3RA, CD27, PSMB11, YBX3, HMOX1, PDCD5, ITM2C, GSN, SEM1, STX4, HELLS, RB1, MAGED1, PSMB10, PTPMT1, CTTN, TRAF3, DAB2IP, BID, UNC5A, SOD2, POU4F1, MDM2, BAG5, FSTL1, BDNF, PPP3CB, PYCARD, HIP1, TMEM117, PRKAR2B, DAPK3, SGPL1, IRF4, PSMD11, TRAP1, EYA4, TNFRSF12A, DAXX, CHAC1, TNFRSF10A, ITGAV, PARK7, YWHAG, CD44, C1QBP, PIK3CD, WWOX, PRODH, IGF1, CD5, SLC35F6, PSMD3, GZMB, FMNL1, PDCD10, PAWR, DEDD2, YWHAH, YWHAE, PSMB3, SOD1, STK3, PRELID1, PDCD6, TLE5, QARS1, NFKBIB, SNAI2, PTH, MAZ, URI1, PPM1F, PSMB8, H1-0, AKT1, IL2, CSNK2A1, CD28, ARL6IP5, ACVR1B, PARP9, DYNLL1, ADD1, CAPN2, PSMA5, PARP1, ABL1, FAIM2, LPAR3, PSMD12, UBE2K, TP63, DBH, PTEN, CTH, BCL2L1, WNT4, CD24, DSG3, NUPR1, P2RX4, PSMD2, ZSWIM2, CAV1, UBQLN1, TRAF7, EPO, IL1RAP, TLR4, PIK3R2, PPP1R15A, AVP, NGF, CD3E, USP28, CIDEB, NOTCH1, PRKAR1A, SFPQ, CSF2RB, TRAF1, HMGB2, BMP5, S100A8, PKP1, GPX1, CLU, GATA4, DSP, PPP3R2, POLB, EXOG, SIAH2, PRKCQ, EYA1, PSMF1, PSMA7, PIK3CG, SH3RF1, PTPN2, PSMD8, MAPK8IP2, PIK3R1, PMAIP1, FBH1, CASP12, MMP9, DNAJA1, FIGNL1, CTNNB1, TRIAP1, PPP2R1B, E2F2, ITGA5, IL6R, APIP, PSMD9, NDUFS3, PCGF2, DEDD, SIAH1, FXN, BCL3, SGMS1, MAPK9, SEPTIN4, IL19, RBCK1, PSMB6, EMP3, ZNF385B, PPP3R1, CX3CL1, FAF1, GPER1, FYN, DIABLO, CTNNA1, MAPT, CXCL12, CTSC, PDK1, HTRA2, TNFRSF25, INCA1, PSME3, MARCHF7, NTRK1, CUL1, CHP2, S100A9, CIB1, CASP10, ZMYND11, MLLT11, STK4, PDPK1, IFI16, PPP1R13B, GHITM, PPIA, BCAP31, G0S2, RRP8, IL20RA, BECN1, DSG1, PSMC5, MAP3K1, MOAP1, BAX, ENDOG, LTA, COL2A1, MAPK8, HTT, IKBKB, PDX1, PLAUR, ZNF622, IL12A, GSDMD, PTPRT, IFI27L2, RACK1, TP53, MYLK, TM2D1, TYROBP, GSTP1, KITLG, PSMB4, CHCHD10, ROCK1, PIK3R5, TGFB1, SCG2, FHIT, POU4F2, LGALS3, BCL2, HIP1R, PRKCA, PSMC3, HRK, MSH2, IFI27, OCLN, NOL3, AEN, IRF6, TGFB2, PRKACB, BRCA2, MFF, WDR35, RPL11, ARMC10, INHBA, IGF2, PAK5, PPP1CA, TFPT, PSMB5, LGALS12, CREB3L1, MELK, BCL10, SSTR3, TNFSF12, NHERF1, HSF1, PSMD14, PPP3CA, GSDME, GSKIP, DIDO1, CASP8AP2, DPF2, IRAK3, PDIA3, TNFRSF10C, MYBBP1A, SST, PSMC6, BCL2L11, IFI6, SGPP1, ITGAM, FBXW7, MCL1
Column: 40001_2025_Article_3292.nxml-Table_1-Gene

Paper: PMC12595649
